Gene lists read by software from the paper's tables and supplementary files (Rummagene). Names were converted to human gene symbols, whatever the organism studied; row order is not kept.

Genes (8): GABRB3 MYH9 POGZ SCN1A SCN2A STXBP1 SYNGAP1 TRIO
Column: v1.xml-Table_2-Gene

Genes (6): ALG13 CUX2 DUSP15 KCNQ3 SCN1A SCN2A
Column: v1.xml-Table_4-Gene

Genes (12): ABCC9 ASXL1 ATRX CHD7 CREBBP CTCF CTNNB1 EZH2 MED12 MYCN PTEN SETBP1
Column: v1.xml-Table_5-Gene_name

Paper: PMC4077789
